Source: Rummagene, which extracts columns of genes from supplementary tables. Genes are given as human symbols even where the study used another organism, and not in the table's order.

Genes (30): B2M CCL4 CCL5 CD99 CFL1 CLIC1 CST7 CTSW FGFBP2 GNLY GZMA GZMB GZMH HCST HLA-C HLA-DPA1 HLA-DPB1 ITGB2 KLRD1 LGALS1 LITAF NKG7 PFN1 PLEK PRF1 S100A4 S100A6 SH3BGRL3 SRGN ZEB2
Column: JMV-94-5304-s017.xlsx-Sheet1-Unnamed_1

Genes (29): ABLIM1 ACTN1 AIF1 CCR7 CD55 CD7 CD8A CD8B EEF1A1 EEF1B2 LDLRAP1 LEF1 LRRN3 NACA NELL2 NOSIP NPM1 NUCB2 OXNAD1 PABPC1 PDE3B PECAM1 PIK3IP1 RACK1 RGS10 SATB1 SELL TCF7 TPT1
Column: JMV-94-5304-s017.xlsx-Sheet1-Unnamed_2

Genes (30): BTF3 C12orf57 CCR7 COX4I1 COX7C EEF1A1 EEF1B2 EEF1D EIF3E FAU LDHB LEF1 LTB MAL NACA NOP53 NOSIP NPM1 PABPC1 PFDN5 PIK3IP1 RACK1 RGS10 SARAF SELL ST13 TCF7 TOMM7 TPT1 UBA52
Column: JMV-94-5304-s017.xlsx-Sheet1-Unnamed_3

Genes (30): AQP3 BIRC3 CD4 CD69 CORO1B COTL1 EEF2 FTH1 FXYD5 FYB1 GPR183 GSTK1 HINT1 IL7R INPP4B JUNB LDHB LIMS1 LTB MAL PLP2 RNASET2 SELL SLC2A3 TCF7 TMEM123 TPT1 TRADD TRAT1 TTC39C
Column: JMV-94-5304-s017.xlsx-Sheet1-Unnamed_4

Genes (26): ABLIM1 CAMK4 CCR7 EEF1B2 EEF2 EIF3E FOXP1 FYB1 IL6ST IL7R LDHB LEF1 LTB MAL MAML2 NOSIP PABPC1 PIK3IP1 RCAN3 SARAF SATB1 SELL TCF7 TPT1 TRAT1 TSHZ2
Column: JMV-94-5304-s017.xlsx-Sheet1-Unnamed_5

Genes (30): AHNAK B2M CCL4 CCL5 CD74 CD8A CD8B CD99 CLIC1 CMC1 CST7 CTSW CXCR4 DUSP1 DUSP2 FYN GZMA GZMK GZMM HCST HLA-A HLA-DPA1 HLA-DPB1 HLA-DRB5 IL32 KLRG1 LYAR NKG7 SH3BGRL3 SRGN
Column: JMV-94-5304-s017.xlsx-Sheet1-Unnamed_6

Genes (30): AHNAK ALOX5AP ANXA2 ANXA5 AQP3 B2M CCR6 CD52 CD82 COTL1 CRIP2 EMP3 FTH1 FXYD5 GAPDH GSTK1 IL32 ITGB1 LGALS1 LTB PLP2 S100A10 S100A11 S100A4 S100A6 SH3BGRL3 TAGLN2 TIMP1 TNFRSF4 VIM
Column: JMV-94-5304-s017.xlsx-Sheet1-Unnamed_7

Genes (30): AHNAK ANXA1 ARHGAP15 CD69 CXCR4 DUSP1 FOS FTH1 FXYD5 GPR183 GZMK IL32 IL7R JUNB KLF6 KLRB1 LTB LYAR NFKBIA PPP1R15A S100A10 S100A11 S100A4 TAGLN2 TIMP1 TNFAIP3 TSC22D3 VIM ZFP36 ZFP36L2
Column: JMV-94-5304-s017.xlsx-Sheet1-Unnamed_8

Genes (23): EEF1A1 EEF1B2 EEF2 EIF3E ETS1 FOXP1 FYB1 IL6ST IL7R LDHB LEF1 LEPROTL1 LTB NACA PABPC1 PIK3IP1 RCAN3 SARAF SELL TCF7 TPT1 TSHZ2 TXNIP
Column: JMV-94-5304-s017.xlsx-Sheet1-Unnamed_9

Genes (29): BTG2 CCNL1 CD69 DNAJB1 DUSP1 EEF1B2 EIF1 FOS FOSB FTH1 GADD45B IER2 JUN JUNB KLF6 LTB MAL NDFIP1 NFKBIA NFKBIZ NR4A2 PPP1R15A SARAF SLC2A3 SOCS3 TNFAIP3 TUBA1A ZFP36 ZNF331
Column: JMV-94-5304-s017.xlsx-Sheet1-Unnamed_10

Genes (30): ACTB ACTG1 ANXA2 ARPC2 CARHSP1 CD74 CFL1 CHCHD2 CLIC1 CORO1A COX8A DBI GAPDH H2AZ1 H2AZ2 H3-3A HMGB1 HMGB2 HMGN2 HNRNPA2B1 MKI67 MYL6 PFN1 PPIA PPP1CA SLC25A5 STMN1 TUBA1B TUBB TYMS
Column: JMV-94-5304-s017.xlsx-Sheet1-Unnamed_11

Genes (30): DRAP1 EIF2AK2 EPSTI1 HERC5 IFI44 IFI44L IFI6 IFIT1 IFIT3 IFITM1 IFITM3 IRF7 ISG15 ISG20 LTB LY6E MT2A MX1 MX2 OAS1 PARP9 PLSCR1 RSAD2 SELL SP100 SP110 STAT1 TRIM22 UBE2L6 XAF1
Column: JMV-94-5304-s017.xlsx-Sheet1-Unnamed_12

Genes (30): CAVIN2 CLU EEF1A1 EEF1B2 EEF1G F13A1 FTH1 GNG11 H2AC6 ITM2B JUNB LTB MAL MAP3K7CL MPIG6B MYL9 NFKBIA NOP53 NRGN OST4 PABPC1 PCBP2 PF4 PGRMC1 PPBP RGS18 SARAF SPARC TREML1 TUBB1
Column: JMV-94-5304-s017.xlsx-Sheet1-Unnamed_13

Genes (30): ABHD17A AOAH ARL4C CCL4 CD247 CD81 CST7 CTSW CX3CR1 EFHD2 ETS1 FCGR3A FGFBP2 GNLY GZMA GZMB H1-4 IQGAP1 ITGB2 KLRD1 KLRF1 MSN NKG7 PLEK PRF1 PTPRC SPON2 TBX21 TYROBP ZEB2
Column: JMV-94-5304-s017.xlsx-Sheet1-Unnamed_14

Genes (30): ACTB ARPC2 B2M C12orf75 CAVIN2 CCL5 CD99 CFL1 CST7 CTSW FGFBP2 GNLY GZMA GZMB GZMH GZMM HCST HLA-C KLRD1 MYL6 NKG7 NRGN PFN1 PPBP PRF1 S100A4 S100A6 SH3BGRL3 SRGN TMSB4X
Column: JMV-94-5304-s017.xlsx-Sheet1-Unnamed_15

Genes (208): ABCA1 ABI1 ACVR1B ACVR2A ADGRE1 ADM ADORA2B ADRM1 AHR APLNR AQP9 ATP2A2 ATP2B1 ATP2C1 AXL BDKRB1 BEST1 BST2 BTG2 C3AR1 C5AR1 CALCRL CCL17 CCL2 CCL20 CCL22 CCL24 CCL3 CCL4 CCL5 CCL7 CCR7 CCRL2 CD14 CD40 CD48 CD55 CD69 CD70 CD82 CDKN1A CHST2 CLEC5A CMKLR1 CSF1 CSF3 CSF3R CX3CL1 CXCL10 CXCL11 CXCL2 CXCL6 CXCL8 CXCL9 CXCR6 CYBB DCBLD2 EBI3 EDN1 EIF2AK2 EMP3 EREG F3 FFAR2 FPR1 FZD5 GABBR1 GCH1 GNA15 GNAI3 GP1BA GPC3 GPR132 GPR183 HAS2 HBEGF HIF1A HPN HRH1 ICAM1 ICAM4 ICOSLG IFI27 IFITM1 IFNAR1 IFNGR2 IL10 IL10RA IL12B IL15 IL15RA IL18 IL18R1 IL18RAP IL1A IL1B IL1R1 IL2RB IL4R IL6 IL7R INHBA IRAK2 IRF1 IRF7 ITGA5 ITGB3 ITGB8 KCNA3 KCNJ2 KCNMB2 KIF1B KLF6 LAMP3 LCK LCP2 LDLR LIF LPAR1 LTA LY6E LYN MARCO MEFV MEP1A MET MMP14 MSR1 MXD1 MYC NAMPT NDP NFKB1 NFKBIA NLRP3 NMI NMUR1 NOD2 NPFFR2 OLR1 OPRK1 OSM OSMR P2RX4 P2RX7 P2RY2 PCDH7 PDE4B PDPN PF4 PIK3R5 PLAUR PROK2 PSEN1 PTAFR PTGER2 PTGER4 PTGIR PTPRE PVR RAF1 RASGRP1 RELA RGS1 RGS16 RHOG RIPK2 RNF144B ROS1 RTP4 S100A9 SCARF1 SCN1B SELE SELENOS SELL SEMA4D SERPINE1 SGMS2 SLAMF1 SLC11A2 SLC1A2 SLC28A2 SLC31A1 SLC31A2 SLC4A4 SLC7A1 SLC7A2 SPHK1 SRI STAB1 TACR1 TACR3 TAPBP TIMP1 TLR1 TLR2 TLR3 TNF TNFAIP6 TNFRSF1B TNFRSF9 TNFSF10 TNFSF14 TNFSF15 TNFSF9 TPBG VIP
Column: JMV-94-5304-s009.xlsx-inflammatory_genes-Table_S3_Inflammatory_genes_related_to_Figure_7

Paper: PMC9350186
